Paper: PMC1247656
Source: Rummagene, which extracts columns of genes from supplementary tables. Genes are given as human symbols even where the study used another organism, and not in the table's order.

Column: ehp0112-001589.nxml--Gene_symbol
Caption: published literature, before hierarchical clustering using GeneSpring. Gene names used in this article (see **Appendix**)  Appendix. Gene nomenclature and Affymetrix probe sets for Figures 4–8.aFigure 4B —Signaling componentsIL17RRAP1DEXRAS1MKP1WNT4IGFBP10PIP92PIM3ARHUCISH3NAB2SOCS3EPLG2CDKN1AWSB1VEGFGADD45SYTSOCS1GADD45gGLY96MAPKAP2KLK22TROBRGS3GNA13RAB11APLGFBDKRB1CF3PDK4HERPUD1MYD116NORE1NET1AGEMSNRKALASHNTTP1MEK1RGSrRASSF1NGEFC-KITNOTCH1BTG3PC4SGKADMANGPT2UBQLN1THBS1ROCK2SNKMAP2K3ENGPTDSRSWIP2AKTRHOCTGFB2EPCRKLK6GALNNEDD4BKLK9MCP1TIE1RAMP1PGFPDGFαRAOB-RGRPERK1GRB7ADCY6GNAI1ADCY7TIE2GPCR26Figure 4C—Transcription factorsGIFETS2ID1SMAD7C-JUNBRF2IRF8AGP/EBPC-FOSKROX24FOSBNR4A1SOX18KROX20ESGFOGNCOR2SOX11C/EBPPRX2ATF4STAT5BHEY1ATF5RIP140CRTR1MEF2ATIS11ATF3CART1JUNBFigure 5A—RNA synthesisSFPQU2AF1RBMXP1DDX21DDX3NSAP1MKI67 bpELAVL1PSP1SRP20JKTBPRPA2RALYSFRS10FBLSNRPA1TASRRPB10AUF1HRMT1L2CGI-110SMNRPB8RNPS1NCLRPA1HNRPA2B1SNRPD1H/ALAsnRNPTAF10DDX24Figure 5BMAD4EZH1HDA1AUHTGIFFigure 5C—Nuclear import/exportPOM121NXF1IMPORTINa3RAE1IMPORTINa2G3BP2Figure 5D—Protein translationeIF3S7eIF2BeIF3S4EBNA1-bp2GLNRSNAT1eIF3S9RPS18bVALRSRPL12eIF1AeRF1eIF6RPL20PHERSASNSeIF3S10NOP56eIF2AS1RRS1SUI1RPL11RPL52Figure 5E—Protein foldingCCT3FKBP4CCT7PPIDCCT10CCT8CCT6AFigure 5F—Protein degradationPAD1PSMB5PSMD4PSMB3SUG1PSMB6PSMB2Figure 6B—DNA replication and cell divisionSAKBRRM2CAF1 p60ORC6PCNAMCM2CDC6MCM4MCM3TOPB1CHK1MCM5CKS1ORC1RRM1FEN1GEMININE2F1PLK1CCNB1Figure 6C—Cell-cycle regulatorsCCND1CDC34KIP2CCNG2KIP1CCNIFigure 6D—ApoptosisCASP2NIXAPR3TNFSF12PDCD4MIAP2MTDSDNSFDAD1AAC11BAG3BAG2Figure 7A—CytoarchitectureMDEG2MAT8CLCA3CD133PIGFDSG2MAN2B1CLDN4CLDN7SPRR2ESPRR2JSPRR2ATROP2SPRR2ISPRR2CLRGSPRR2GSPRR2FBGP1BGP2CX26MUC1SPP1CLUCFTRKRT19SPRR1AGALNT3Figure 7B—Defense responsesPLGRCTSLLAMP1CTSSGSTO1GSTT2CTSHUGT1A1CD14LGALS3PGLYRPLGMNGARG16H2Q1ISGFG3H2D1LYZPLYZMMLGP85CD68LY6AMX1Figure 7C—Chemoattractant cytokinesMCP3EOTAXINFigure 7D—ComplementCFIC3CFH-relatedC2C1QAC1QBC4C1QCFigure 7E—Iron homeostasisCPLTFLCN2Figure 8BJUNFOS
Genes (218): ADCY6, ADCY7, ADM, AKT1, ALAS1, ANGPT2, API5, ASNS, ATF3, ATF4, ATF5, ATRAID, AUH, BAG2, BAG3, BDKRB1, BNIP3L, BRF2, BTG3, C1QA, C1QB, C1QC, C2, C3, C4A, CASP2, CCL2, CCL7, CCN1, CCNB1, CCND1, CCNG2, CCNI, CCT3, CCT6A, CCT7, CCT8, CD14, CD68, CDC34, CDC6, CDKN1A, CEACAM1, CFI, CFTR, CHEK1, CKS1B, CLDN4, CLDN7, CLU, CP, CTSH, CTSL, CTSS, DAD1, DDX21, DDX24, DDX3X, DSG2, DUSP1, E2F1, EFNB1, EGR2, EIF1, ELAVL1, ENG, ETS2, EZH1, FBL, FEN1, FKBP4, FOS, FOSB, FXYD3, G3BP2, GADD45A, GAL, GALNT3, GEM, GJB2, GNA13, GNAI1, GRB7, GSTO1, GSTT2, HERPUD1, HEY1, HNRNPA2B1, HNRNPD, HNRNPDL, ID1, IER3, IL17RA, IRF8, JMJD6, JUN, JUNB, KLK6, KLK9, KRT19, LAMP1, LCN2, LEPROT, LGALS3, LGMN, LRG1, LTF, LY6S, MAN2B1, MAP2K1, MAP2K3, MAPK3, MCFD2, MCM2, MCM3, MCM4, MCM5, MEF2A, MT1E, MUC1, MX1, MXD4, NAB2, NAT1, NCOR2, NET1, NGEF, NOP56, NOTCH1, NR4A1, NRIP1, NUCLEOLIN, NXF1, ORC1, ORC6, PCNA, PDCD4, PDK4, PGF, PGLYRP1, PIGF, PIM3, PLK1, PLK2, POLR2H, POLR2L, POM121, PPID, PRMT1, PROCR, PROM1, PSMB2, PSMB3, PSMB5, PSMB6, PSMC5, PSMD4, PSPC1, QARS1, RAB11A, RAE1, RALY, RAMP1, RASD1, RASSF1, RASSF5, RBMX, RGS3, RHOC, RHOU, RNPS1, ROCK2, RPA1, RPA2, RPL11, RPL12, RRM1, RRM2, RRS1, SF3B6, SFPQ, SGK1, SMAD7, SNRK, SNRPA1, SNRPD1, SOCS1, SOCS3, SOX11, SOX18, SPP1, SPRR1A, SPRR2A, SPRR2E, SPRR2F, SPRR2G, SRSF10, STAT5B, SYNCRIP, TACSTD2, TAF10, TEK, TFCP2L1, TGFB2, THBS1, TIE1, TNFSF12, TOB1, TRA2B, U2AF1, UBQLN1, UGT1A1, VARS2, VEGFA, WNT4, WSB1, ZFP36, ZFPM1
